Paper: PMC8597175
Gene lists read by software from the paper's tables and supplementary files (Rummagene). Names were converted to human gene symbols, whatever the organism studied; row order is not kept.

Column: DMCN-63-1344.nxml--Item
Caption: to assess the physical activity and sleep patterns of the child and parental sleep. **1**  Items, questions, and response format of the Sleep section of the 24‐hour activity checklistChild sleepC1C2C3C4C5C6C7C8C9Parent sleepP1P2
Genes (7): C9, C2, C6, C4A, C7, C5, C3
